Paper: PMC9130243
Gene lists read by software from the paper's tables and supplementary files (Rummagene). Names were converted to human gene symbols, whatever the organism studied; row order is not kept.

Column: 41598_2022_12780_MOESM5_ESM.docx-0-DEGs
Caption: age, gender, race, and body mass index (BMI). According to the PLS-DA model (Fig. **S1**)  Supplementary Information 5
Genes (13): KRT80, WDR43, SERPINB5, TRIB3, TOP2A, SALL4, PACC1, GRIN2D, TOMM34, UBE2C, NOTUM, INHBA, SPTBN2

Column: 41598_2022_12780_MOESM6_ESM.docx-0-Gene_features
Caption: survival outcomes (P > 0.05) in univariate Cox regression analysis, as shown in Table **S2**  Supplementary Information 6
Genes (37): SCN7A, SPTBN2, OTX1, SERPINB5, SFRP5, TESC, FAM135B, WDR43, SAPCD2, MMP7, UBE2C, TNS4, PLP1, KRT80, TOMM34, PACC1, WNT2, ZWINT, GRIN2D, RRM2, NOTUM, TMEFF2, INHBA, TPX2, VWA2, STMN4, TMEM97, TOP2A, GLP2R, TRIP13, S100P, SALL4, TRIM29, STRA6, RERGL, TRIB3, SGO1

Column: 41598_2022_Article_12780.nxml--DEGs
Caption: COAD tumors and normal samples, differential expression analysis was performed using Limma method. Table **2**  Differential expression and ROC analysis of the 38 candidate DEGslogFCMMP7KRT80*NOTUM*TNS4S100PSERPINB5*GRIN2D*UBE2C*RRM2SAPCD2VWA2TPX2WNT2TOP2A*STRA6OTX1TRIM29INHBA*SGOL1TRIB3*#TRIP13TESCZWINTSALL4*SPTBN2*RP11-386G11.5*TMEM97TOMM34*TMEM206*WDR43*TMEFF2STMN4#FAM135B#GLP2RRERGLSFRP5SCN7APLP1
Genes (24): WNT2, SAPCD2, RRM2, SFRP5, RERGL, VWA2, TMEFF2, STRA6, OTX1, MMP7, TMEM97, PLP1, TPX2, TNS4, STMN4, GLP2R, SCN7A, FAM135B, SGO1, TRIP13, TESC, TRIM29, ZWINT, S100P
